Paper: PMC9929926
Source: Rummagene, which extracts columns of genes from supplementary tables. Genes are given as human symbols even where the study used another organism, and not in the table's order.

Column: v1.xml-Table_1-2OGDD
Genes (43): ALKBH5 ASPH BBOX1 FBXL19 FTO HR HSPBAP1 JARID2 JMJD1C JMJD6 KDM2A KDM2B KDM3A KDM3B KDM4A KDM4B KDM4C KDM4D KDM5A KDM5B KDM5C KDM5D KDM6A KDM6B KDM7A KDM8 OGFOD1 OGFOD2 P3H1 P4HB P4HTM PHF2 PHF8 PHYH PHYHD1 PHYHIP RIOX1 RIOX2 TET1 TET2 TET3 TMLHE UTY
